Gene lists read by software from the paper's tables and supplementary files (Rummagene). Names were converted to human gene symbols, whatever the organism studied; row order is not kept.

Genes (23): KCNQ2, ZNF236, SZT2, PPFIA3, CERS4, PGPEP1, SRRT, TOP2B, NAV1, TUBGCP6, PTPN1, MAP1A, SSH1, PLEC, HDAC4, CHPF2, DOT1L, SCN8A, MAPKBP1, LRP1, ABCA5, PHLDB2, SRGAP3
Column: 42003_2022_3667_MOESM4_ESM.xlsx-Enrichr_GO_BP-Unnamed_6
Caption: repeated ketamine anesthesia compared with mice in the control group (Fig. 4a, Supplementary Tables **1**)  Supplementary Data 1

Paper: PMC9287305
